Gene lists read by software from the paper's tables and supplementary files (Rummagene). Names were converted to human gene symbols, whatever the organism studied; row order is not kept.

Genes (9): C12orf57, C2, C3, C4A, C5, C6, C7, C9, SUPT20H
Column: supplemental_data_bbae202.pdf-1-Unnamed_0

Genes (5): AGT, GAS6, LRRC4B, NCAM1, SPP1
Column: supplemental_data_bbae202.pdf-4-sender_receiver

Genes (5): AGRN, NECTIN1, NEGR1, NRXN1, VEGFB
Column: supplemental_data_bbae202.pdf-4-Unnamed_1

Genes (5): AGRN, AGT, CNTN1, CX3CL1, MAG
Column: supplemental_data_bbae202.pdf-5-HLA-C

Genes (5): GAS6, L1CAM, LRRC4B, NECTIN1, NFASC
Column: supplemental_data_bbae202.pdf-5-HLA-A

Genes (5): CADM3, CNTN2, NCAM1, NRXN1, VEGFB
Column: supplemental_data_bbae202.pdf-5-HLA-E

Paper: PMC11070651
